Paper: PMC10662869
Source: Rummagene, which extracts columns of genes from supplementary tables. Genes are given as human symbols even where the study used another organism, and not in the table's order.

Column: medi-102-e34446.nxml--Target_name
Caption: EGFR, and STAT3. The corresponding degree values were 83, 83, 81, 77, 75, 73, 7**2**  Characteristics of the top 10 targets of Ling Gui Zhu Gan decoctionIL6AKT1TNFVEGFATP53JUNIL1BCASP3EGFRSTAT3
Genes (10): AKT1, CASP3, EGFR, IL1B, IL6, JUN, STAT3, TNF, TP53, VEGFA
